Source: Rummagene, which extracts columns of genes from supplementary tables. Genes are given as human symbols even where the study used another organism, and not in the table's order.

Genes (17): ATP2A1, ZBTB16, HPRT1, CCNA2, MYOG, IGF2BP1, HSP90B1, ENO3, MUSTN1, ATP2A2, MEF2C, MDM2, ANKRD1, CD36, RPS6KA1, TNNI1, SRF
Column: 12864_2024_10138_MOESM1_ESM.xlsx-Sheet1-Supplemental_Table_S1_Primers_used_for_the_genes_validation_in_the_breast_muscles_of_muscovy_duck_by_qRT-PCR

Genes (961): EML4, MMP23B, COPG2, ANXA6, VGLL3, SPATA6, KCNG2, TMLHE, TRIM45, ASB2, FBN1, SPRED1, PLK1, ERI3, TIAL1, EYA1, FKBP5, IPO7, UBE2O, GLUL, TBPL1, FLAD1, INO80D, TMEM140, CBX2, BLNK, ATP11B, HTR3A, TXLNB, RBSN, MGARP, SPARC, SLC35E1, SIAH1, ERCC3, SLC27A1, LEF1, WNK2, LRRC45, WNT16, CAMK1G, COL17A1, SPEG, CACNA1H, RILPL1, TET1, PHLDB2, MTURN, MTTP, PI15, CD151, CA12, ELN, RNF168, CCNK, TMOD4, OSBPL1A, CTNND2, OSBPL5, MYLK4, ZNF710, SMC5, ARF6, AHCY, CDCA8, ENO3, FHOD1, MYLK2, CADM1, ARMC9, GM2A, PIEZO2, RCN1, RAB3IL1, DPT, MVK, KLHL38, PM20D2, ATP1A2, CHRNA1, EGFR, ENPP6, COPB1, ADGRL3, LY75, TOP2A, TTK, CKMT2, NUSAP1, ITPK1, SHISA2, RNF19A, RNF139, ZNF385C, SMCHD1, STOX2, NEXN, LFNG, PPME1, PDK4, RINT1, PODN, PPP3CA, LZTS1, CCDC88A, HDLBP, CDC42BPA, UBR3, PNOC, ATF7IP, ANKRD50, RNF149, TM6SF1, MYBPC1, PRR11, PHF19, SECISBP2L, FSD2, SH3GLB2, LASP1, PRR5, RANBP3L, DNAJB9, TOP2B, ANKH, TET3, MYPN, RAD23B, H3-3B, JAKMIP1, DGAT2, NRG1, VPS36, CLASP1, TRDN, CEBPD, NCOA2, PKM, COL26A1, MAP1A, ASPSCR1, SMU1, DIPK1A, JMJD1C, ILF3, ADRB2, LIMA1, PLEC, ARHGEF6, TTL, ZC3H18, EIF4A1, TMEM87A, SLC22A16, TRMT10A, INCENP, SYPL2, OIP5, GPRIN3, CCSER2, CENPO, PCDH12, AQP4, CXADR, UGP2, MSRB3, CHRNG, GOLGB1, CCNG1, NUMB, KCNJ6, TMC3, LTBP2, AMOTL1, SERPIND1, ABCC1, MTMR7, USP3, IQCB1, TGFB3, PNPLA2, COL4A6, BCAS1, ADIPOQ, LMNB2, SF3A1, AGPAT2, ACO2, TUBAL3, SLC25A12, ZNF516, DRP2, ARL8B, ADPRHL1, RGS9BP, KLF15, CNR1, LRRC3C, CTNNBIP1, EEF1G, MMP15, AGL, TNNI1, CAVIN4, SDK2, USP13, ADD3, COL19A1, GYS1, TMCC1, NAV3, TTN, PHTF2, NEK8, MAP4, ANKRD10, TCEA3, PTPN21, FAXDC2, KREMEN1, DIRAS1, BAZ2B, PHC1, CHODL, ADAMTS18, CDH5, SEC14L1, ABTB3, UBE4A, EMC2, TOGARAM1, MYMK, APC, ANK2, CLCN1, ZNF326, SNAI3, MCF2, CLTB, PTDSS1, TMEM38A, STK17A, GHR, SMC1A, HHATL, BLOC1S6, EDARADD, EPHB1, FXR1, NDUFS1, TRIM63, MUSTN1, MMP27, EIF5, KDM7A, ATF3, UHRF1, OAF, MGP, SAP30BP, EPB41L2, ASB12, FSCN1, GLYR1, NT5C2, KALRN, UHMK1, FLVCR2, EIPR1, ELAVL1, COL1A2, ATP5F1E, DYRK3, ACSL4, TMEM231, FHL1, EYA4, PTPRT, SETD3, GPR137B, DCAF6, NOA1, ADAM12, TLE3, EPRS1, CAMK2G, RCBTB2, RNF207, FUBP1, PPP1CC, MYOZ3, MEGF10, CENPI, MGAT5B, DBR1, ASB11, PTPRS, POSTN, NIPBL, CD9, SLC25A36, SEPTIN5, ATG9B, HNRNPA3, CLK1, CDH23, TMOD1, FZD8, A2M, STC2, ALDH18A1, RSAD2, RASSF6, CPZ, PDE4C, DNPEP, PHEX, GTF2F1, NBEAL1, ABR, MNAT1, STARD9, CHST9, BIN1, ST6GAL2, COL20A1, ASB1, UROC1, ITGB1, TPBG, EDC3, PDLIM7, RAB35, NOCT, BBOX1, FITM2, CIRBP, ST3GAL1, KLHL30, FAM78A, ENTPD5, LRRC14B, RPS12, TOP3B, SCPEP1, KATNBL1, SPHKAP, ADAT1, COL14A1, PINK1, NMT1, TRA2A, LRCH3, NF2, FUNDC2, GPI, NRSN1, MAP2K2, KIF20B, TGM2, TUBE1, MTUS1, CDH15, KLHL34, DCLK1, COBL, SGCB, NRIP1, NELL2, RPN1, NCOA3, COQ8A, PECAM1, NKAIN4, ZPLD1, IGSF3, TXNDC11, MSRB1, TMEM182, OBSCN, KCNK2, PDLIM3, PHKA1, FILIP1, GNMT, ARHGAP40, DCTN4, BMPR1B, ENHO, PACSIN3, KIF14, GABRA3, IQSEC1, ZC2HC1A, SMARCA1, IGDCC4, ATP2A1, SMPX, CENPE, MAPRE1, NGFR, JAG1, LTBP4, NPNT, LMNA, ANKRD9, PFKM, ITGA6, LAMB1, CBFB, KBTBD12, EIF3A, FAM13B, ABLIM2, FAM120A, LIMS2, SLC13A3, ARVCF, POU2AF1, PGAM1, CEP68, RALY, COMP, LHFPL4, PYGM, NASP, DDX3X, TNNT1, PBLD, IQGAP1, SUCLA2, CABIN1, TJP1, SMIM5, LUM, MYOT, MTREX, CRABP1, PKNOX1, MPP1, CDH22, NIT2, FUT8, SCG3, DUSP26, E2F2, PSD3, SLC25A15, ABHD5, MYO9A, ATXN7L1, XRN1, RFTN2, PRKAA2, STMN1, THBS1, RPS6KA1, MYH7B, CRHR2, DENND6B, BRINP1, ANO6, SYNPO2, DNAJA4, MICU1, PTPRM, VWF, SYT4, CASKIN2, KTN1, PARP1, LIMCH1, EEF2K, CCDC47, MGAT5, SPRY1, STBD1, SULF1, TNNT2, KIF18A, NRP2, NUCKS1, SCN3B, CTNND1, AGPS, MMP24, MYH11, LOXL2, HSP90B1, LRRC15, SLC25A4, JPH1, MYOM2, MCM3, TPRG1L, CCNA2, RDH10, SPECC1, KIAA1217, SLC22A3, SMARCD3, CIAO3, KCNMA1, TAOK3, DCN, MEIOB, SRF, ANKRD60, ETNK2, FRAS1, MYOM1, ZZEF1, SLC20A2, CALN1, FHIP1B, GHITM, CSRP3, MICALL1, AKIRIN2, GATM, PAFAH1B2, PLN, UMPS, OPA1, GLDN, C1QTNF3, ATP8A2, KMT2C, COL3A1, MFSD11, RRM1, SBF2, EPHA3, KLF10, WDR75, SSPN, PPP3CC, CHAD, FOXM1, LRRC17, AGA, DNM3, RNF217, PDGFRA, MACF1, HSPA8, MOGAT1, TDRD3, RAB22A, SLN, SPTAN1, TRIM7, FOS, HECTD2, REPS1, SLITRK1, ADAM23, CAPN7, CDH11, YTHDC1, BMP2K, BEST3, COL12A1, PPP1R3B, ATP1B4, CDC14A, LAMA4, ACTN2, HERC2, PDHB, FREM2, AKAP1, IDH3A, SLC60A1, DDX56, PCDH1, RPLP0, ANKRD11, COL6A1, KCNIP1, RGS16, LINGO1, TCERG1, ACSS1, ITGB6, UCKL1, WHAMM, PLCE1, CAPZA1, ADD1, EEF2, ACAT1, DNAH3, CPNE3, PLCB1, JAG2, FAM184B, FBLN2, PTK7, CD36, SH3PXD2A, SHROOM1, KMT5A, CACNA1S, FMNL2, SLC37A4, PTX3, OTUD7A, CAV3, PCDH17, COL5A2, IBTK, ALDH1L2, VIPR2, RCAN1, CCNG2, MINDY1, SSUH2, NR1D2, HEBP2, FNIP1, CRAT, ARF1, KIF24, ADAM19, COL1A1, ANGEL1, DMD, BGLAP, AFF1, RHOJ, ZNF106, CAPRIN1, COPA, KIF1B, FNBP1L, CEP55, EPB41L3, ADK, RGS5, APELA, SVIL, MDM2, ZNF385B, INTU, CYTH1, ZCCHC14, LAMP2, SEMA6A, AGPAT3, CISH, KMT2E, ERI1, PYCR1, MPP7, MEGF6, HADHB, APLF, COL28A1, SLC29A1, PABPC1, MAP1B, CHD2, KCNJ3, EMILIN3, PAQR9, LRRN1, LRRC30, RNF141, TCEANC, DCBLD1, SGCZ, SLC38A4, PSAP, RFESD, ERLIN2, FGD3, ANKRD37, SCN4B, MYO10, NKAIN1, MYBPH, TBC1D10A, ATP13A1, ST8SIA6, CHEK2, EIF4H, SRR, MYL1, ANKRD17, GPD1, GALNT18, CHKA, LAMB2, CCNL2, CS, PHF2, NHSL1, FATE1, CENPF, LRRC2, DNAJA1, PSME3, NRAP, CAPN3, NDC80, SRGAP1, PDZRN3, PPP1R3A, GNAI2, MEF2C, AP1B1, CUTA, TUBB, SIM2, GPR107, EEPD1, PPP2R3B, CLOCK, FBXO31, USP18, UROS, DLD, OTUD4, DMGDH, COL4A5, CHD7, PUM1, INKA2, CNKSR2, VCAN, DCTN1, RBM24, KIDINS220, SMC2, SIPA1L2, HSD17B12, LDB3, B4GALNT3, PHACTR4, OGN, PROKR2, ANK3, SLC39A9, PGM1, NEURL1B, BOLL, CCDC69, MYOG, ATP2A2, ZNF532, NEB, GPC3, LAMA2, ME3, DUSP1, APBB2, MXRA8, KHDRBS1, ANKRD1, ADGRA1, ZFP36L1, INA, GABRQ, SYNPO2L, RETREG2, TUBGCP5, ARHGAP26, HECA, PPFIBP1, CHRNA4, ESYT2, MAD1L1, DENND2C, PLPP7, ACAD9, RAD54B, MOCS1, NCAN, DDX23, KNTC1, EIF3M, CLIC5, TPPP3, ADGRL2, ACTA1, SLC44A1, ATP9B, KIAA1755, IVD, PGM3, MAT1A, CEP85L, MB, SMAD5, COL15A1, AKAP17A, SRL, KLHL24, SHROOM3, ACOX1, SLC7A2, TNXB, COPG1, HTR2B, MYH15, DOCK10, AMPD3, USP44, COG1, TPM1, SOX8, PODXL2, PRELP, SLC6A4, CASQ2, SYNM, RPL7, SLC38A2, CXCL14, MYOZ1, COL6A3, HSP90AA1, CCNI, LDAH, CYFIP2, ETNPPL, DUSP3, FEZ2, GJA1, PPARGC1B, TNNC1, MSS51, KIAA1549, KIF11, DHX15, VPS35, SRSF1, SNAP29, ZNF423, COL5A1, SGCD, ENO1, TRIM25, MPC1, MRTFA, ASB4, ARHGAP1, TMEM233, EEF1A1, NR4A1, RAPGEF2, UACA, PXN, REEP1, ADGRG2, ITSN2, PLIN2, ATAD5, ATP5F1A, TWF2, FOXP2, BAG5, NDUFV1, CYCS, PHKA2, TMPO, FEM1A, TVP23B, MBNL2, P4HA2, ZFAND5, NCAPH, GORASP1, TPRN, CORO2B, MYBPC2, LMO7, KANK3, CELF2, ASPM, SLC25A48, ZBTB16, GNPDA2, ASPH, NET1, MLF1, PHF5A, NTN3, SRBD1, NAA35, OSBP2, VSIG10, OXCT1, LMCD1, EHBP1, PDIA4, ABRAXAS1, BRIP1, PPP1R12B, IREB2, ACACB, KIF21A, SCAI, SLC11A2, MPZL1, COL4A2, DLG2, NUP160, KCNAB1, MAP3K7CL, SKI, KERA, ABCC9, TNNT3, LRPPRC, RACGAP1, GPT, CSNK1A1, EHMT1, FKBP10, SERPINH1, LOXHD1, SSX2IP, ROR2, VPS11, EGFL6, GPM6B, PAPLN, PBK, NTRK3, ACSL1, IL17RA, CAVIN1, TGFBI, SLC26A2, NFE2L2, FN1, NT5C1A, THRAP3, DUSP29, SNCG, SOX11, SIPA1L1, TRIP4, SH3BP5, DESI1, SCN4A, ST13, ENAH, IDH3B, PDE2A, NAP1L4, GOT1, ASH2L, ACTC1, ABLIM3, FNDC1, KIF23, GJA5, UBE3D
Column: 12864_2024_10138_MOESM9_ESM.xlsx-Sheet1-Unnamed_1

Paper: PMC10993543
